Paper: PMC4029070 (part 2 of 3)
Source: Rummagene, which extracts columns of genes from supplementary tables. Genes are given as human symbols even where the study used another organism, and not in the table's order.

Column: 1471-2164-15-181-S7.XLSX-bta-miR-23a_target_genes-bta-miR-23a_target_genes_1132_highly_predicted_genes
Genes (1107): ABCA1, ABI3BP, ABL2, ABRAXAS2, ACSS3, ACTN2, ACVR1C, ACVR2B, ADAM19, ADAMTS5, ADAMTS6, ADCY1, ADGRE2, ADGRG2, ADGRL2, ADNP, ADRA2A, ADRA2B, AEBP2, AFDN, AFF1, AFF2, AFF3, AHI1, AKAP12, ALDH1A2, ALDH1L2, ALG6, AMBRA1, AMMECR1, ANKHD1, ANKRD17, ANKRD50, ANKRD52, ANO4, ANTXR2, ANXA2, APAF1, APOLD1, APPBP2, ARHGAP20, ARHGAP27, ARHGAP5, ARHGEF5, ARHGEF6, ARHGEF7, ARID3B, ARL6IP1, ARNT, ARNT2, ARPP19, ARSB, ASAP1, ASB15, ASF1A, ASXL1, ATG12, ATMIN, ATP11B, ATP11C, ATP2B4, ATP6V1B2, ATP6V1C1, ATP6V1E1, ATRN, ATXN1, ATXN3, ATXN7, ATXN7L3, AUH, AUTS2, B3GALT2, B3GNT5, BACH2, BAZ2B, BBX, BCL11A, BCL2, BCL9L, BCLAF1, BET1, BICD2, BLCAP, BLOC1S2, BMPR1B, BMPR2, BNC2, BNIP2, BNIP3L, BRWD1, BTAF1, BTBD7, BTBD8, BTLA, CA2, CAB39, CADM3, CALCR, CALCRL, CAMTA1, CAPN6, CAPRIN1, CARD8, CASD1, CASK, CASP7, CBFA2T3, CBLL1, CBLN1, CBX5, CCDC6, CCDC82, CCK, CCL7, CCM2, CCN4, CCND1, CCNG1, CCNL2, CCNT2, CD163, CDC23, CDC40, CDC6, CDK17, CDK5R1, CDS2, CEBPA, CELF1, CELF2, CEMIP2, CEP350, CEP63, CERT1, CFDP1, CFL2, CGGBP1, CHD7, CHL1, CHST10, CHST11, CHST15, CHST3, CHST7, CHSY3, CHUK, CIB2, CILK1, CIPC, CKAP4, CLASP2, CLCN3, CLDN12, CLDN14, CLK3, CLK4, CMIP, CNN2, CNNM1, CNNM2, CNOT2, CNOT4, CNOT6L, CNR1, CNTLN, COG3, COL11A2, COL4A1, COL4A4, COX15, CPD, CPEB2, CPEB4, CPM, CPOX, CPSF4, CRBN, CREBBP, CREBZF, CREG2, CRISPLD1, CRLF3, CRTAP, CS, CSNK1G1, CSNK1G3, CSNK2A1, CSNK2A2, CSRNP2, CTCF, CTDSPL, CTNNBIP1, CTR9, CTSC, CTTNBP2NL, CUL3, CUX1, CXCL12, CYBRD1, DAB2IP, DACH1, DAPK1, DCBLD2, DCDC1, DCP2, DCUN1D5, DDAH1, DDX5, DENND1B, DEPDC1, DGKE, DHRS11, DHX15, DIP2C, DIRAS2, DLD, DLG2, DLGAP1, DLGAP2, DLX1, DMBX1, DMXL1, DNAJC11, DNAJC12, DNAJC6, DNM3, DOCK3, DOCK7, DOK6, DPH6, DPP10, DPY19L4, DTL, DTNA, DUSP16, DUSP5, DYDC2, DYRK1A, DYRK2, E2F6, EBF1, EBF3, EDARADD, EEA1, EFNA5, EGLN1, EGLN2, EGR3, EIF4E3, EIF4EBP2, ELF2, ELF4, ELF5, ELK3, ELL2, ELOA, ELOVL2, ELOVL3, EML4, ENAH, ENC1, ENTPD5, EPAS1, EPHB2, EPN1, EPN2, EPS15, ERBB4, ERBIN, ERLIN2, ERO1B, ESRP1, ESRRG, ETNK1, ETV1, EXOC5, FAM107B, FAM117B, FAM135B, FAM199X, FAM234B, FANCI, FAS, FBN1, FBN2, FBXL14, FBXO11, FBXO32, FBXO33, FGD4, FGF14, FGF2, FGFR3, FILIP1, FKBP5, FKBP7, FLNB, FMR1, FNBP1L, FNIP1, FOSB, FOXA1, FOXD2, FOXK1, FOXL2, FOXO4, FOXP2, FRAT1, FRAT2, FREM1, FSHR, FUCA1, FUNDC2, FUT4, FUT9, FYB1, FZD4, FZD5, FZD7, G3BP2, GAB1, GABRA4, GABRB2, GABRB3, GALNT12, GAP43, GCC1, GCNT2, GDAP2, GGNBP2, GHITM, GJA1, GLB1L3, GLCE, GLS, GLYR1, GNG2, GNPDA1, GOLPH3L, GPBP1, GPR155, GPRC5B, GPSM1, GREM1, GREM2, GRK2, GRM5, GSK3B, GTPBP10, GXYLT1, HAPLN1, HAS2, HAUS6, HDAC7, HDX, HELZ, HES1, HEXIM1, HIC1, HIPK2, HIVEP2, HMGA2, HMGB2, HMGN2, HNF4G, HNRNPA2B1, HNRNPU, HOOK2, HOXA11, HOXA3, HOXB4, HOXB5, HOXC11, HOXC4, HOXC9, HOXD10, HS6ST2, HS6ST3, HSP90B1, HSPA12A, HTR2C, HYCC2, ICMT, IDH1, IGDCC3, IGF2BP1, IGSF8, IHH, IL11, IL12B, IL17RD, IL21R, IL6R, IL6ST, INO80D, INPP5A, INTS6, INTU, IPCEF1, IPMK, IPO5, IPO8, IPPK, IRF1, IRF2, IRS2, ISCA2, ISL1, ISM1, ITGAL, ITGB8, IYD, JADE1, JAK1, JAM3, JARID2, JAZF1, JCAD, JMJD1C, KBTBD8, KCNH1, KCNIP4, KCNK3, KCNK5, KDM4A, KDM6A, KDM7A, KHNYN, KHSRP, KITLG, KLF3, KLHL15, KLHL28, KLHL5, KMT5A, KPNA1, KPNA3, KPNA4, LAMP1, LANCL1, LASP1, LBR, LGALS8, LGSN, LHFPL2, LHX4, LIMK2, LIN28B, LIN54, LIPH, LMAN2, LMNB1, LMOD3, LONRF2, LPAR1, LPGAT1, LPP, LRAT, LRCH1, LRCH2, LRIG1, LRP5, LRRC31, LRRC4, LSAMP, LYPLA1, LZTFL1, M6PR, MAB21L2, MACC1, MACF1, MADD, MAF, MAGEA10, MAGEB2, MAGI1, MAGOHB, MAK16, MAML1, MAP3K1, MAP3K20, MAP3K3, MAP3K5, MAP3K9, MAP4, MAP4K4, MAP7, MAP7D1, MAP7D2, MAPK1IP1L, MAPRE1, MARCKS, MARCKSL1, MAST4, MAT2A, MATN1, MBOAT7, MBTD1, MCFD2, MCM3AP, MDFI, MDFIC, MDH2, MDM4, MED12L, MEF2A, MEF2C, MEIS1, MEIS2, MET, MEX3C, MFAP5, MFHAS1, MFSD8, MGAT3, MIA2, MIDN, MIER1, MITF, MKX, MOGS, MON2, MPP2, MRC1, MRC2, MRPL50, MSI1, MSL2, MTF1, MTHFS, MTM1, MTMR10, MTMR9, MTSS1, MYCBP, MYCT1, MYH1, MYH2, MYH4, MYL12B, MYO5C, MYO6, MYOCD, N4BP1, N4BP2L1, NAA15, NAA50, NACC1, NACC2, NAP1L1, NAP1L5, NCBP1, NCOA1, NCOA6, NDC1, NDFIP2, NDRG4, NDST1, NDUFA3, NEDD4, NEDD4L, NEFL, NEGR1, NEK6, NEK7, NEMP1, NEU1, NFIA, NFIB, NFIX, NIPSNAP2, NKX2-1, NKX3-2, NLGN4X, NLGN4Y, NLK, NOL4, NOTCH1, NPEPPS, NPR3, NR1D2, NR2C1, NR6A1, NRGN, NRK, NRXN3, NSD2, NT5DC3, NTS, NUAK1, NUAK2, NUCKS1, NUDT10, NUDT21, NUDT3, NUFIP2, NUP50, OBI1, OLA1, ORMDL1, OSBPL8, OTP, OTUB1, OTUD4, OXSR1, PAK2, PAK6, PALS1, PAPOLG, PAQR9, PARD6B, PAX9, PBRM1, PBX1, PCDH19, PCDHA1, PCDHA10, PCDHA11, PCDHA12, PCDHA13, PCDHA2, PCDHA3, PCDHA4, PCDHA5, PCDHA6, PCDHA7, PCDHA8, PCDHA9, PCDHAC1, PCDHAC2, PCMTD2, PDCD4, PDE4B, PDE7A, PDGFA, PDIA6, PDPK1, PDXDC1, PFKFB4, PGR, PGRMC2, PHACTR2, PHF19, PHF20L1, PHF21B, PICALM, PIGS, PIGX, PIK3C2A, PIK3R3, PIKFYVE, PIP4K2B, PITPNA, PKDCC, PKIA, PKNOX1, PKP4, PLA2R1, PLAG1, PLAGL1, PLAU, PLCXD3, PLEKHA8, PLEKHF2, PLEKHH2, PLEKHM3, PLPBP, PLXNC1, PMAIP1, PNMA1, PNMA2, PNMA8A, PNRC1, PNRC2, POGZ, POM121, POM121C, POU2F1, POU4F2, PPARGC1A, PPIF, PPM1A, PPM1D, PPM1K, PPP1CB, PPP1R12A, PPP1R13B, PPP1R16B, PPP2R3A, PPP2R5E, PPP3CA, PPP4R3B, PPP4R4, PRDM1, PRDM10, PRDX3, PREB, PRKCE, PRKCSH, PRKD3, PRMT6, PROK2, PRP4K, PRPF40A, PRPH2, PRRG1, PRRG4, PRSS35, PRTG, PTAR1, PTEN, PTGER4, PTGFR, PTGR2, PTK2B, PTP4A2, PTPN11, PTPN14, PTPRB, PURA, PURB, PXDN, QKI, QSER1, RAB11FIP2, RAB35, RAB39B, RAB8B, RABGEF1, RAD17, RAD23B, RAD51AP1, RAI14, RALYL, RAP1A, RAP1B, RAP2B, RAPGEF2, RASSF8, RBL2, RBM12, RBM12B, RBM25, RBM47, RBPMS2, RCHY1, RCN1, RCOR1, RDH10, REEP1, REPS2, RET, RETREG2, RETREG3, RGS13, RGS18, RIPK4, RNF141, RNF43, ROBO2, RORA, RPIA, RPL31, RPRD2, RPS10, RPTOR, RRAS2, RREB1, RRP15, RSBN1, RTF1, RUFY2, RUNX1, RUNX1T1, RUNX2, RXRG, S100PBP, SAFB, SAFB2, SALL2, SATB1, SATB2, SBNO1, SCG5, SCN2A, SDCBP, SEC14L1, SEC23IP, SEC24A, SEH1L, SEMA4B, SEMA6D, SERINC5, SESN2, SET, SETD1B, SETD2, SETX, SFRP1, SFRP4, SFXN5, SGCD, SGK1, SH2B3, SH3BGR, SH3PXD2A, SHB, SHROOM2, SIK2, SIM2, SIRPA, SIX1, SIX2, SIX4, SLC12A1, SLC12A2, SLC15A2, SLC16A2, SLC16A6, SLC1A1, SLC1A3, SLC22A23, SLC25A13, SLC25A36, SLC25A4, SLC25A40, SLC28A3, SLC36A2, SLC38A1, SLC39A10, SLC39A14, SLC4A4, SLC5A3, SLC6A14, SLC6A2, SLC71A1, SLC7A1, SLC7A6OS, SLIT1, SMAD3, SMAD4, SMAD5, SMARCC1, SMC5, SMCR8, SMN1, SMN2, SMS, SNRPC, SNX22, SNX24, SNX27, SNX30, SNX5, SOCS6, SOS1, SOX11, SOX6, SPCS2, SPHKAP, SPIN1, SPOCK1, SPOPL, SPRY2, SPSB4, SRGAP1, SRGAP3, SRPK1, SS18L1, SS18L2, SSH2, ST7L, ST8SIA1, STARD3NL, STAT5B, STAU2, STK32A, STK35, STK38L, STK4, STRN, STRN4, STX12, STX17, SV2A, SYNGAP1, SYNJ1, SYNPO2, SYS1, SYT4, TAB3, TANC2, TAOK1, TBC1D12, TBC1D15, TBC1D24, TBC1D30, TBC1D9, TCF20, TCF24, TEAD1, TECPR1, TENT4B, TENT5A, TENT5C, TENT5D, TET2, TET3, TGFA, TGFB2, TGFBR2, TGFBR3, TGIF1, THAP12, THAP2, THRAP3, THRB, THSD7A, THUMPD3, TIA1, TIGIT, TIPRL, TJP1, TJP2, TK2, TLCD5, TLK1, TLN2, TMCC3, TMCO2, TMED5, TMED7, TMEM101, TMEM109, TMEM120B, TMEM131L, TMEM135, TMEM150C, TMEM170B, TMEM229A, TMEM33, TMEM38B, TMEM64, TMEM68, TMEM87B, TMOD1, TMOD2, TMPO, TNFAIP3, TNFAIP6, TNFSF13B, TNKS2, TNPO1, TNRC6A, TNRC6B, TNRC6C, TOP1, TOP2A, TOX, TOX3, TPD52, TPM3, TPST1, TRAPPC6B, TRDMT1, TRERF1, TRIB1, TRIL, TRIM63, TRIOBP, TRPC3, TRPS1, TRRAP, TSC1, TSHZ3, TSPAN12, TSPYL4, TTC7B, TUSC2, TXNDC15, TXNRD1, UACA, UBA6, UBAP2, UBE2D1, UBE2D3, UBE2K, UBE2O, UBE2R2, UBIAD1, UBL3, UBN2, UHMK1, ULK2, USF3, USP24, USP30, USP31, USP46, USP5, USP51, USP53, USP6NL, UTP23, UVRAG, VAPA, VAPB, VCAN, VCP, VDR, VEPH1, VGLL2, VGLL3, VPS37D, VRK3, VTI1B, WAC, WARS2, WASF1, WASF2, WASF3, WASL, WBP1, WBP2, WBP4, WDR33, WDR36, WDR37, WHAMM, WIPF2, WNK1, WNK3, WTAP, WWC2, XIAP, XTBD1, XYLT1, YES1, YIPF6, YOD1, YWHAG, ZBTB2, ZBTB34, ZBTB43, ZBTB44, ZBTB9, ZC3H12B, ZC3H12C, ZC3H6, ZC4H2, ZCCHC2, ZDBF2, ZEB1, ZFHX3, ZFHX4, ZFP2, ZHX1, ZIC1, ZIC4, ZIC5, ZKSCAN1, ZMYM2, ZNF100, ZNF107, ZNF117, ZNF138, ZNF208, ZNF253, ZNF254, ZNF257, ZNF267, ZNF274, ZNF280C, ZNF286A, ZNF287, ZNF292, ZNF30, ZNF395, ZNF420, ZNF423, ZNF469, ZNF493, ZNF506, ZNF518A, ZNF572, ZNF579, ZNF626, ZNF652, ZNF654, ZNF655, ZNF676, ZNF680, ZNF697, ZNF701, ZNF708, ZNF721, ZNF729, ZNF732, ZNF761, ZNF765, ZNF793, ZNF81, ZNF839, ZNF91, ZNRF2, ZNRF3, ZYG11B

Column: 1471-2164-15-181-S7.XLSX-bta-miR-486-5p_target_genes-bta-miR-486-5p_target_genes_209_highly_predicted_genes
Genes (204): AAK1, ADAMTS19, AFF3, ANXA13, AQP11, ARHGAP5, ARID1A, ARID4B, ARMC8, ASB4, ASZ1, ATXN7L3, B3GNT9, BAHCC1, BCAS2, BCL11B, BCORL1, BIRC6, BTAF1, CADM1, CAPN7, CAPRIN1, CCDC85C, CCDC91, CCNT2, CD247, CDK4, CDKN2B, CELF2, CEMIP, CEP350, CIT, CLDN10, CLIP3, CNKSR2, CNTD1, COL6A6, COPS7B, CPAP, CRLS1, CSPG5, CSTF1, CTDSPL, CTDSPL2, CXCR5, CYB5R4, DBF4, DCAF10, DCBLD2, DCC, DENND2B, DKK2, DNAJB1, DNAJC21, DOCK3, DTNA, DYRK1A, EHHADH, ELAVL2, EMP1, EPB41L1, EPHA3, FAHD1, FAT3, FBN1, FGF7, FGF9, FLRT2, FOXO1, GAB2, GABRB3, GNRHR, GOLGA3, GPR153, GPX8, GRHL2, GRIA2, GRIN3A, GXYLT1, H3-3A, H3-3B, HAT1, HHAT, IGF1, IRX5, KCNQ3, KLHDC10, LCE3E, LINGO4, LMLN, LMTK2, LRRC25, LTBP2, MAML3, MARK1, MATN2, MID1, MLLT1, MRPL2, MRPL47, MRTFA, MTMR9, MUC17, MXI1, MYLK2, NAA15, NAA38, NCKAP5, NCOA6, NEK2, NFAT5, NFE2L1, NFYA, NKX2-3, NR2C2, NR3C1, NRK, NUDCD1, NUDT11, OLFM4, PDE4A, PDZRN3, PELI2, PGRMC1, PHC3, PHIP, PIK3R1, PIM1, PLAGL2, POU2F1, PRKD3, PSD, PTEN, PTPN12, PYCR2, RAB11FIP4, RAPGEFL1, RASSF3, RBAK, RBM12, RBM41, RCOR3, RELT, REV1, RFFL, RNF125, SCNM1, SEMA3A, SERPINE1, SHB, SIAH1, SIRT1, SLAIN2, SLC10A7, SLC12A5, SLC38A1, SLC4A7, SLC4A8, SLC6A4, SMAD2, SMARCD2, SMOC1, SNRPD1, SORCS1, SOX12, SP5, SPAST, SPATS2L, SRF, ST6GALNAC6, STK35, STK4, TANC1, TBC1D22B, TBL1X, TBX2, TET3, TIPE2, TM4SF20, TMOD1, TOB1, TRAPPC6B, TRHDE, TRIM10, TRIM36, TRNT1, TSC22D2, TTC28, TWF1, UBXN10, ULK2, UNC5C, UTP15, VTI1A, WDR31, WIPF3, WSCD1, ZC3HAV1, ZNF331, ZNF37A, ZNF418, ZNF507, ZNF740, ZNRF2

Column: 1471-2164-15-181-S7.XLSX-bta-miR-92a_target_genes-bta-miR-92a_target_genes_878_highly_predicted_genes
Genes (862): AAK1, ABCG4, ABHD13, ABI3BP, ABL2, ACAN, ACOX1, ACTC1, ADAM10, ADAM15, ADAM19, ADAM23, ADAMTS9, ADAMTSL1, ADAMTSL3, ADCY3, ADGRA2, ADGRB3, ADM, ADO, ADRB1, AFAP1, AFF1, AFF3, AFF4, AGAP1, AGFG2, AGGF1, AHCYL1, AIFM2, ALKAL2, ALPK3, ANGPTL2, ANK3, ANKIB1, ANKRD13C, ANKRD44, ANO3, ANO4, ANO8, ANP32E, AP1AR, APPL1, AQP2, ARF1, ARFGEF2, ARHGAP29, ARHGEF10, ARHGEF17, ARID1B, ARID5B, ARMC1, ARPP19, ARRDC3, ARRDC4, ASB7, ASPH, ASTN1, ATOX1, ATP11A, ATP2A2, ATP2B4, ATP6V1B2, ATP7A, ATP8B1, ATRX, ATXN1, ATXN10, ATXN1L, ATXN3, ATXN7, AURKA, AXL, AZIN1, B3GALT2, BACH1, BAHCC1, BAZ2A, BAZ2B, BCAT2, BCL11A, BCL11B, BCL2L11, BLTP1, BLTP3A, BMP7, BMPR2, BSDC1, BSN, BTG2, BTLA, C2CD4C, CACNA1C, CACNA1H, CACNA1I, CADM2, CALM1, CALN1, CAMK2A, CAMKK2, CASD1, CASK, CASKIN1, CBFA2T3, CBLN4, CCDC6, CCNC, CCNE2, CCNJL, CCT6A, CD2AP, CD69, CDC27, CDC42, CDC42BPA, CDC42EP2, CDCA7L, CDK16, CDK5R1, CDK6, CDKN1A, CDKN1C, CEBPA, CELF2, CEND1, CEP350, CFAP263, CFL2, CHCHD10, CHD9, CHGA, CHM, CHMP7, CHRM2, CHRM5, CHST1, CHST7, CIC, CILK1, CLDN11, CLEC16A, CLIP4, CNIH1, CNNM4, CNOT2, CNR1, COG3, COL19A1, COL1A2, COL5A1, COPS2, CPEB1, CPEB2, CPEB3, CPEB4, CPLX1, CPLX2, CPNE8, CRACD, CREB1, CREB3L2, CRTAM, CSMD1, CSMD3, CSRNP3, CTNNBIP1, CTTNBP2, CUL3, CUX1, CXADR, CXXC5, DAB2IP, DACT1, DAG1, DBT, DCAF10, DCAF6, DCAF8, DCC, DCLK2, DCP1A, DCP2, DCX, DDHD2, DDIT4, DDX3X, DDX3Y, DENND1B, DENND4B, DENND4C, DIRAS1, DKK3, DLG5, DLGAP2, DMP1, DMXL1, DNAJB12, DNAJB9, DNAJC27, DNAJC30, DOCK5, DOCK9, DOK5, DPP10, DPYD, DSC2, DSCAML1, DSTYK, DTX2, DUS2, DUSP1, DUSP10, DUSP5, DYNLT3, DYRK2, E2F3, EDEM1, EDNRB, EFR3A, EFR3B, EGR2, EIF4G2, ELFN2, ELK4, ELOA, ELOVL4, ELOVL6, EN2, ENPP6, EOMES, EPB41L4A, EPC2, EPHA8, EPS8, ERBIN, ERC2, ERGIC2, ESRP1, EVI5, EXOC5, FAAH2, FAM110B, FAM110C, FAM117B, FAM133B, FAM135A, FAM20C, FAM24A, FAM76B, FAM81A, FAR1, FARP1, FBN1, FBN2, FBXL17, FBXO28, FBXO32, FBXO33, FBXW7, FCHO2, FGB, FHIP1B, FHIP2A, FHL3, FKBP1A, FMN2, FMR1, FNBP4, FNDC3B, FNIP1, FNIP2, FOSL2, FOXG1, FOXN2, FOXN3, FOXP2, FOXP4, FRS2, FRY, FRYL, FSTL1, FXR1, FZD10, G3BP2, GALNT7, GAN, GAP43, GATA2, GATA6, GATAD2B, GCLM, GDF11, GFPT2, GIGYF2, GIPC1, GIT2, GLCE, GLRA1, GLYR1, GNPDA2, GNS, GOLGA1, GOLGA3, GOLGA4, GPATCH8, GPC6, GPM6A, GPR137C, GPR158, GPR173, GPR180, GPR85, GPRC5A, GRAMD1B, GRAMD2B, GRAMD4, GRHL1, GRIA1, GRIA3, GRIA4, GRIP2, GRM2, GXYLT1, HAND1, HAND2, HAPLN1, HAS2, HAS3, HCN2, HDLBP, HECW1, HEG1, HERC2, HERC3, HERC4, HERPUD2, HES2, HIPK1, HIPK3, HIVEP1, HMGA2, HNF1B, HNRNPU, HOXB8, HOXC4, HOXC8, HOXD10, HSPE1, HYCC2, IBTK, IDH1, IFIT2, IKZF1, IKZF2, IKZF4, IL6ST, IMPA2, ING2, INSIG1, INSL5, INSYN2A, IQGAP2, IRS2, ITGA5, ITGA6, ITGAV, ITM2B, ITPR1, ITPRID2, ITPRIPL2, JADE1, JADE2, JAKMIP1, JARID2, JMY, JOSD1, JPH2, KALRN, KAT2B, KBTBD8, KCNA1, KCNC4, KCND2, KCNH1, KCNJ3, KCNK10, KCNK3, KCNN3, KIF1B, KIF3B, KIF5B, KIFBP, KLF12, KLF2, KLF3, KLF4, KLF6, KLHDC10, KLHL14, KLHL15, KLHL18, KLHL29, KLHL3, KLHL31, KMT5B, KSR2, LAMP2, LATS2, LBX1, LCOR, LHFPL2, LIMCH1, LIN28A, LIN54, LMBR1L, LMO2, LMTK1, LONRF3, LPP, LRATD1, LRCH1, LRRC20, LRRC4, LRRC8B, LRRFIP2, LUZP1, LYST, MAFK, MAN2A1, MAP1B, MAP2K4, MAP3K13, MAP3K2, MAP3K20, MAP4K2, MARK1, MAST4, MBD2, MBNL3, MBOAT2, MCL1, MCOLN2, MDGA1, MED29, MEF2D, MFHAS1, MGLL, MIA3, MIER3, MINAR1, MITF, MMD, MMP16, MOAP1, MORC3, MPP1, MRPS25, MRTFB, MS4A2, MSRB3, MTDH, MTF1, MTF2, MTFMT, MTHFD2, MTMR9, MYCBP2, MYH9, MYLIP, MYO1B, MYO5A, MYT1L, N4BP2, NAA15, NAA50, NACC2, NAV3, NCKAP5, NCOA1, NCOA3, NECAP1, NECTIN1, NEDD4L, NEFH, NEFL, NEFM, NEGR1, NEO1, NETO1, NEURL1B, NF1, NF2, NFAT5, NFATC2IP, NFIA, NFIB, NFIX, NFYB, NFYC, NHERF2, NINL, NIPBL, NKPD1, NKX2-3, NKX2-4, NLK, NOTCH1, NOVA1, NOX4, NPC1, NPHP3, NPNT, NPTN, NR4A3, NRF1, NRK, NSF, NSMAF, NUCKS1, NUDCD3, NUFIP2, NUP43, OAZ3, OTUD3, OTUD4, OXSR1, P3H3, PAIP1, PALLD, PALM2AKAP2, PANK3, PAQR7, PARP8, PAX3, PAX9, PCDH10, PCDH11X, PCDH11Y, PCDH7, PCDH9, PCGF3, PCMTD1, PCOLCE2, PCYT1B, PDCD6IP, PDE10A, PDE4D, PDE8A, PDS5A, PDS5B, PDXDC1, PDZD2, PER2, PEX3, PFKFB4, PGAM1, PHF3, PHLPP2, PHTF2, PIK3AP1, PIK3R3, PIKFYVE, PIP4K2C, PIP5K1C, PITPNA, PITPNC1, PITPNM2, PKDCC, PLEKHA1, PLEKHA6, PLEKHB2, PLEKHG3, PLEKHM1, PLPP3, PMEPA1, POLK, PPARGC1B, PPCS, PPM1H, PPP1R12A, PPP1R12C, PPP1R3D, PPP1R9A, PRDM13, PRDM15, PRDM16, PRKAB2, PRKAR1B, PRKAR2B, PRKCE, PRPF40A, PSMD14, PTAR1, PTEN, PTF1A, PTGER4, PTPN14, PTPRD, PTPRJ, PTPRK, PTPRO, QKI, QSER1, RAB14, RAB23, RAB3B, RAB8B, RAD21, RAG1, RANBP9, RAP1A, RAP1B, RASSF2, RASSF3, RBBP6, RBL2, RBM27, RBM47, RBPMS2, RECK, REST, REV3L, REXO1, RFX1, RFX7, RGL1, RGS17, RGS3, RHPN2, RIC1, RIMBP2, RIMS2, RNF10, RNF11, RNF141, RNF157, RNF166, RNF180, RNF38, RNF4, RNF44, ROBO1, ROBO2, RORA, RPL15, RPS6KA4, RRBP1, RRN3, RSBN1, RUNX1T1, RYR3, S1PR1, SAR1B, SATB2, SBK1, SBNO1, SCRG1, SCUBE3, SDC2, SDC3, SEC24C, SEC31B, SEL1L3, SELENOT, SEMA3A, SEMA6D, SERINC5, SERTAD2, SERTAD3, SESN3, SESTD1, SETD1B, SETD5, SETD7, SFMBT2, SGK1, SH3D19, SH3PXD2A, SHOX, SIK1, SIM2, SIRPA, SKI, SLC12A2, SLC12A5, SLC16A6, SLC17A6, SLC24A3, SLC24A4, SLC25A16, SLC25A32, SLC25A36, SLC2A3, SLC30A7, SLC32A1, SLC37A3, SLC38A11, SLC39A6, SLC45A3, SLC4A10, SLC5A7, SLC6A1, SLC7A11, SLC9A1, SLC9A2, SMAD6, SMAD7, SMARCA5, SMURF1, SNAI1, SNAP91, SNAPC1, SNN, SNX13, SNX30, SOBP, SOCS6, SORCS3, SORL1, SOSTDC1, SOX11, SOX4, SP1, SPHK2, SPOCK2, SPRYD4, SPTBN4, SRPK2, SRPRA, SSBP3, ST3GAL2, ST6GAL2, STAG2, STARD13, STIM2, STK39, STRN, STRN3, STX17, STXBP5L, STYX, SUDS3, SUN1, SYN2, SYNJ1, SYT1, SYT2, TACC2, TAF1, TAF15, TAFA1, TAGAP, TBC1D12, TBC1D30, TBC1D8, TBL1XR1, TBX3, TCF21, TCF4, TEAD1, TECPR2, TEF, TENT4A, TENT4B, TEX2, TFAP2A, TFAP2E, TFDP2, TGFB2, TGIF1, TIA1, TMC7, TMCC1, TMCC3, TMED5, TMEM143, TMEM184B, TMEM200B, TMEM229A, TMEM50B, TMEM87A, TMF1, TNPO1, TNRC6B, TOB1, TOB2, TOP1, TOR1AIP2, TP63, TPCN1, TPM4, TPPP, TRAF3, TRAK2, TRAM2, TRIO, TSC1, TTC14, TTC28, TTC9, TTPAL, TULP4, TWF1, TWIST1, UBASH3B, UBE2G1, UBE2W, UBE2Z, UBXN4, UGP2, ULK1, UQCRB, USF2, USP28, USP44, USP45, UVRAG, VCL, VPS4B, VPS54, VSNL1, VWA5B2, WASL, WDFY3, WDR37, WDR81, WNT5A, WRNIP1, WWC1, WWP2, XPNPEP3, XPR1, XRN1, XYLT2, ZBTB34, ZBTB40, ZBTB46, ZCCHC2, ZDHHC21, ZDHHC3, ZDHHC5, ZEB2, ZFAND1, ZFC3H1, ZFHX3, ZFHX4, ZFPM2, ZFYVE21, ZNF148, ZNF230, ZNF287, ZNF385B, ZNF385D, ZNF469, ZNF512B, ZNF521, ZNF530, ZNF532, ZNF652, ZNF654, ZNF721, ZNHIT6

Column: 1471-2164-15-181-S7.XLSX-bta-miR-21-3p_target_genes-bta-miR-21-3p_target_genes_78_highly_predicted_genes
Genes (76): AGGF1, AKAP11, AMIGO2, ANO5, ATP13A3, ATP1B1, C1GALT1, CASP7, CCAR1, CCR6, CDADC1, CYP3A5, DDX4, DNAJC15, DOCK10, E2F7, EML4, FAM117A, FKBP3, FOXO3, FOXR2, FPR2, FREM3, FYTTD1, GJA1, GRM5, IPCEF1, KLHL3, LAMP1, LIN28B, LOX, MAP3K1, MARF1, MTF1, MYOZ3, NAA15, NAP1L5, NFATC3, OR10W1, PARD3B, PCDH19, PHC3, PHYHD1, PLXNA4, PNPLA8, PREP, PWWP3B, RBPMS, RINT1, RNF128, RRAGB, RSRC2, SACK1H, SEH1L, SEMA3E, SHC3, SLC11A2, SLC35B3, SMAD7, SMARCE1, SNRPB2, SP1, STK38L, TBC1D24, TMCC3, TMEM94, TOPORS, TPD52L3, TPPP, TRIM32, UBA3, UBN1, VPS13C, YIPF4, ZC3H12C, ZNF302

Column: 1471-2164-15-181-S7.XLSX-bta-miR-184_target_genes-bta-miR-184_target_genes_88_highly_predicted_genes
Genes (85): AARS1, ACO2, ADGRA2, ADO, AGRN, AKT2, ALDH4A1, APCDD1, APLN, BCL2L1, BIN3, CARM1, CBX6, CDC25A, CES2, CFAP74, CLIC5, CRACD, CREB3L1, CRISPLD2, CRTC1, CSF1, DENND1A, DGAT1, ELN, EPB41L5, FBXO28, FSCN1, GNB1, GPBAR1, GRK3, HIF1AN, HIVEP3, HPSE, HUWE1, INPPL1, LASP1, LIMCH1, LRRC8A, LYNX1, MATN1, MLEC, MTUS1, N4BP3, NCOR2, NFATC2, NFATC2IP, NR4A2, NRN1, NUS1, PCSK6, PDGFB, PLEKHB1, PLPP3, PLTP, PNO1, PODN, PODXL, POMT2, RASL10B, RNASEH2B, RUNX1, SF1, SFRP4, SGSH, SH3GL1, SIDT2, SIRPA, SLA, SLC30A9, SLC68A1, SOX1, STC2, STRA6, SUSD1, TBC1D20, TGFBRAP1, TMEM80, TNK2, TNPO2, TNRC6B, ZBED3, ZFPM2, ZNF512B, ZNF740

Column: 1471-2164-15-181-S7.XLSX-bta-miR-365-3p_target_genes-bta-miR-365-3p_target_genes_275_highly_predicted_genes
Genes (271): ABTB2, ACVR1, ACVR2B, ADAMTS1, ADAR, ADCY6, ADM, AFAP1L1, AGO4, AHI1, AKIRIN2, AKT3, AMMECR1, ANK3, ANKRD11, ANKRD17, ANKRD28, ANKS1A, ARK2N, ARMCX3, ARRB2, ARRDC2, ARRDC3, ATG14, ATP13A3, ATXN7L3, ATXN7L3B, BCL11B, BCL2, BCLAF3, BDNF, BEST3, BPNT2, BRD10, BRD3, C8orf44-SGK3, CACNA1C, CACUL1, CCND1, CDC25A, CDH24, CHD9, CLDN11, CNOT6L, COL7A1, CPT1A, CREB5, CREBRF, CS, CSF2RB, CSK, CSMD1, DCAF7, DCP2, DCUN1D5, DENND11, DENND1B, DESI1, DLAT, DLGAP2, DLX3, DNAAF9, DOCK4, DYRK2, E2F2, EFEMP1, EHF, EIF4E3, EMCN, ENTPD7, EPAS1, EPS8, ESRRA, ETS1, ETV1, EYA2, EYA3, FAM91A1, FBXL20, FGF1, FHIP2B, FLI1, FNDC3B, FOXN2, FRS2, FZD3, FZD5, GAB3, GALNT4, GAPVD1, GBA1, GDF11, GNAT1, GPC6, GRAMD1C, GRPEL2, GXYLT1, HAPLN2, HDAC4, HHIP, HIPK2, HMGA2, HMGCS1, HOXA9, HSPA8, IKZF4, ING3, ITGA10, JADE2, KANSL1, KAT2A, KCNA1, KCNA7, KCNH2, KCNJ2, KCNJ3, KCNQ1, KCTD7, KIF3A, KIRREL1, KLF3, KMT2E, LAMP2, LDB1, LIN7C, LMTK2, LPAR5, LSM14B, LYSMD3, MAF, MAFB, MAK, MALT1, MAP3K13, MAPK1IP1L, MARK2, MAU2, MED12L, MEF2D, MEIS1, MEX3A, MLEC, MTF1, MTR, MTUS2, MVP, MYLIP, MYLK, NAA50, NABP1, NCKAP1, NCOR1, NFIA, NFIB, NKD1, NR1D2, NR2C2, NR3C1, NR3C2, NUCKS1, NUFIP2, NWD2, OAZ2, PANK3, PAX2, PAX6, PDE4D, PDYN, PGK1, PHF12, PIK3R3, PITPNM2, PLCB4, PLEKHB2, POC1B-GALNT4, PPARGC1B, PPFIA2, PPM1D, PPP1R16B, PPP5C, PRDM1, PRDM16, PRKAR2A, PRKG1, PRKX, PRPF40A, PRR12, PRTG, PTCHD1, PTGDR, PTPRJ, PTTG1IP, QTRT2, RAB1B, RAB22A, RANBP10, RAPGEF4, RASD1, RASSF8, RBM12, REV3L, RHEB, RICTOR, RIT1, RNF44, RPS6KA6, S100A14, SALL1, SATB2, SDHC, SEMA3A, SERTAD2, SESTD1, SET, SF3B3, SGK1, SGK3, SGTB, SH3PXD2A, SIAH3, SIM2, SINHCAF, SIX4, SKI, SLC16A2, SLC22A23, SLC30A7, SLC7A14, SMAD2, SMARCC1, SNRK, SOCS5, SOCS7, SOS1, SPTY2D1, SREBF2, SRGAP1, SRRM4, SRSF1, SSH2, ST6GAL2, ST8SIA4, SYNJ1, TBK1, TFDP1, TIAM2, TLL2, TM9SF3, TMEM164, TMOD3, TMPO, TNRC6B, TRHDE, TRIM39, UBP1, UBXN2B, ULK2, USP33, USP48, VGLL4, VPS36, WDR37, WNT5A, XPO4, YRDC, YWHAH, ZMYND11, ZNF148, ZNF618, ZNF644, ZNRF1
